Paper: PMC11730343
Source: Rummagene, which extracts columns of genes from supplementary tables. Genes are given as human symbols even where the study used another organism, and not in the table's order.

Column: 41598_2025_Article_85709.nxml-Table_2-Unnamed_0
Genes (10): F8, F10, F12, F5, F2, F11, F7, F3, F9, ATP5PF
